Source: Rummagene, which extracts columns of genes from supplementary tables. Genes are given as human symbols even where the study used another organism, and not in the table's order.

Genes (6): CHI3L1, CLU, FABP1, HAVCR1, IL18, LCN2
Column: srep11684.nxml--abbreviation
Caption: situation. This paper presents several promising biomarkers that may be potential indicators of DGF (**Table 1**)  Potential usefulness of biomarkers in kidney transplantationurineNGALKIM-1IL-18L-FABPYKL-40Cys Cclusterin

Paper: PMC4502393
